Paper: PMC11334046
Gene lists read by software from the paper's tables and supplementary files (Rummagene). Names were converted to human gene symbols, whatever the organism studied; row order is not kept.

Column: WJGO-16-3635.nxml-Table_5-Hub_targets
Genes (6): CYP1A2 CYP2B6 CYP3A4 EGFR ESR1 MAPK14
